Paper: PMC11754086 (part 3 of 4)
Gene lists read by software from the paper's tables and supplementary files (Rummagene). Names were converted to human gene symbols, whatever the organism studied; row order is not kept.

Column: mmc5.xlsx-Intermediate_SC_DEGs-Gene
Genes (90): ABCG1 ANKAR AREG ATOH8 ATP8A1 BMAL2 C11orf91 C11orf96 C6orf141 CCL20 CDC42EP2 CEACAM1 CFAP161 CROCC CXCL8 DDIT4 DLC1 DSG3 DUSP5 DUSP7 FAM110C FRMD4B GADD45G GARNL3 GATA2 GJB4 H1-4 H2AC6 H2BC15 H2BC5 H3C12 HAS2 HBB HBEGF HCAR3 HOPX ID1 IL1A ITGA2 KRT17 KRT23 LAMB1 LAMC2 LCN2 LURAP1L MAGI2 MFHAS1 MVB12B MYC NUP210L OAF PDE4C PHLDA1 PHLDA2 PIGR PLA2R1 PLAU PLAUR PLCG2 PLEKHG2 POLG2 PPP1R3C PPP2R2B PTGS2 PTPRQ RAB26 RARRES1 SAMD4A SCGB3A1 SEMA6A SEMA6D SFN SLC10A1 SLC26A5 SLC35F2 SLITRK6 SMAD6 SNAI2 STK17A SYNE1 TIAM1 TICAM1 TM4SF1 TMCC3 TNFAIP3 TNFRSF12A TNNI2 TSPAN8 TTC21A TULP2

Column: mmc5.xlsx-Umbrella_SC_DEGs-Gene
Genes (376): A2ML1 ABCA13 ABHD12 ACAA2 ACSL1 ACSS3 ADAM22 ADAMTS17 ADGRE2 ADGRL2 ADORA2B ADRB1 ADTRP AGR2 AK5 AKAP12 ALDH1A1 ALDH2 ALDH3B2 AMACR ANG ANK2 ANKH ANXA9 APOBR AQP3 ARHGAP40 ARHGAP6 ARL14 ARL4D ARRDC4 ATP10B ATP2B4 ATP6V0E2 AXDND1 AZGP1 B4GALNT3 BASP1 BCAM BCAR3 BCL2 BHMT BMAL2 BMERB1 BST1 BST2 BTG3 CACHD1 CALHM6 CAPN5 CASR CCDC169 CCL15 CCNO CD24 CD44 CD96 CEACAM1 CERS3 CGN CHST9 CISD3 CLCA2 CLCA4 CLDN23 CLEC2B CLIC3 CLSTN1 COL12A1 COL17A1 COL28A1 COL4A5 COL4A6 COXFA4L3 CPA6 CPNE4 CSF2RA CSMD1 CST6 CTSE CTSW CTTNBP2 CWH43 CXCL8 CYP27A1 CYP4F22 CYP4F8 CYSRT1 DAB2 DACH1 DCDC2 DHRS2 DHRS3 DMKN DMXL2 DNER DOCK3 DPP10 DSC3 DSG3 DUOX2 DZIP1L ECE1 EEF1A2 EEPD1 EFEMP2 EHD2 EIF4EBP1 ELF5 ELOVL6 EMB EMX2 ENGASE ENOX1 ENTREP2 EPB41L3 EPDR1 ERP27 EVA1C EYA2 F3 FABP6 FBN2 FCRLB FGFBP1 FGFR2 FIGN FMNL2 FN1 FOXP2 FREM2 FRMD6 FRMPD4 FSCN1 FUOM FXYD4 GABRE GCNT2 GDPD3 GINS3 GJB1 GJB3 GJB4 GJB6 GNAI1 GPNMB GPR15LG GPR78 GPSM2 GPT2 GSTM1 HAS2 HBEGF HMGCS2 HOPX HS3ST5 HS3ST6 HS6ST2 HSPA4L IDH1 IER3 IFI16 IFI27 IGF2BP2 IL1RAPL2 IL1RN INA INPP4A IRX3 ITGA2 ITGA3 ITGBL1 IVL KALRN KCNC3 KCNG1 KCNK15 KCTD1 KCTD17 KIF5C KIFC3 KLHDC7A KRT13 KRT15 KRT17 KRT20 KRT5 KSR2 LAMA3 LAMB3 LAMC2 LCE1E LCN2 LCP1 LEAP2 LONRF2 LONRF3 LPAR1 LPAR3 LPCAT1 LSAMP LY6D MAL MALL MB21D2 MCCC2 MCTP2 MESP1 MET MFHAS1 MGAT1 MPPED2 MSMB MT1E MUC15 MUC4 MYADM MYC NALF1 NAV3 NBEA NBL1 NCF4 NCKAP5 NDE1 NDRG2 NFIX NPHS2 NQO1 NTAN1 NUPR1 NXN OAF OAT OLFM4 OR10H1 PAIP2B PALLD PALM3 PARM1 PCDH7 PCSK6 PCTP PDE10A PDLIM2 PDZD2 PELI2 PGM2L1 PHGR1 PHLDB2 PHYHD1 PITPNC1 PKD1L1 PKHD1 PLAAT4 PLAT PLAU PLCE1 PM20D1 PMEPA1 PMP22 PPP1R1B PPP1R3B PRR15L PSCA PSTPIP2 PTK7 PTMS PTN PTPRQ PVALB PXMP4 QPRT RAB34 RALBP1 RALGDS RAP1GAP RARB RBMS3 REEP6 RGS10 RGS17 RNASE1 RNASE4 RNF150 RNF39 S100A2 S100A9 SAMD4A SAMHD1 SCAP SCGB3A1 SCN9A SCNN1B SCUBE2 SELENOP SELL SEMA3B SEMA7A SERPINF1 SEZ6L SGK2 SH3KBP1 SH3TC2 SHH SLC15A1 SLC24A3 SLC25A43 SLC2A6 SLC31A2 SLC46A2 SLC46A3 SLC52A3 SLC7A11 SLC7A2 SLC9A2 SLC9A4 SLPI SMIM31 SMIM5 SNTB1 SNX31 SOCS2 SOHLH2 SOX15 SPINK1 SPINK8 SPMIP8 SPRR1A SPTLC3 SPTSSB SRGN ST6GALNAC2 STK17A STOM SYT16 SYT7 TAC1 TBX2 TDO2 TEKT5 TFF1 TM7SF2 TMC5 TMEM147 TMEM64 TMEM97 TMEM98 TMPRSS4 TNFRSF1B TP53I11 TP63 TPBG TRHDE TRIM31 TRIM6 TRMT9B TSGA10IP TTR TTYH1 TXNRD1 UCP2 UPK1A UPK1B UPK2 UPK3A UPK3B UPP1 VAMP5 VGLL1 VGLL3 WFDC2 WNT5B WSCD2 XDH ZG16B

Column: mmc5.xlsx-Monocyte_SC_DEGs-Gene
Genes (674): A2M ABCG1 ABHD17C ABHD6 ABLIM1 ACAP1 ACOT13 ACOT9 ACSL1 ACSL3 ACSL5 ACTN1 ACVR1B ADAM15 ADAM28 ADAMTS2 ADD3 ADGRE2 AFMID AGFG1 AGTPBP1 AHI1 AIF1 AKR1B1 AKT3 ALDH1A2 ALDH2 ALOX5AP AMPD2 AMPH ANKRD28 ANKRD44 ANPEP ANTXR2 ANXA11 AOAH APBA2 APOBEC3A AQP9 ARAP2 ARHGEF12 ARRB2 ARSG ASGR1 ASGR2 ASPH ASXL1 ATF7IP ATOSA ATP13A3 ATP1B1 ATP2B4 ATP8A1 AUTS2 AVPI1 AXL B4GALT5 BACH2 BASP1 BATF BCAT1 BCL11B BCL3 BICRAL BLM BLMH BLVRB BNIP3L BST1 BTD BTG2 C12orf57 C19orf38 C1QA C1QB C1QC C1orf162 C5AR1 C5AR2 CALCRL CAMK1D CAMK4 CARD11 CASK CASP8 CASP9 CAT CBLB CCDC66 CCDC69 CCDC97 CCL4 CCL5 CCSER2 CD2 CD247 CD300E CD36 CD3D CD3E CD3G CD52 CD6 CD69 CD7 CD81 CD84 CD8A CD9 CD93 CD96 CDA CDC14A CDC42EP2 CDC42EP3 CDC42SE2 CDK17 CDKN1A CDKN1C CEMIP2 CEP120 CEP85L CFP CHST15 CHSY1 CIMAP1B CITED2 CKAP4 CLEC12A CLEC2D CLEC4E CLIP1 CMC1 CNEP1R1 CNOT10 CNOT6L COA1 COL23A1 COTL1 CPPED1 CRADD CREB5 CREBZF CRIM1 CROCC CRY1 CRYBG1 CSF3R CST7 CSTA CTNNA1 CTNNBL1 CTSS CTSW CUX1 CWF19L2 CXCL2 CXCL3 CXCR4 CYB5R4 CYP1B1 CYRIA DAAM1 DAB2 DAPK2 DBF4 DDX24 DENND10 DENND4A DENND5A DHX34 DIP2A DMXL2 DNAH17 DNAJB1 DNMBP DOCK4 DOK3 DUSP2 DUSP5 EDEM3 EDNRB EFHD2 ELF2 EMB EMILIN2 EML4 EPB41 EPB41L2 EPB41L3 EREG ERF ERGIC1 ETS1 EVL EXT1 FAM13A FAM177A1 FAM20A FCAR FCN1 FES FGD4 FGR FILIP1L FKBP11 FLNA FLNB FLT1 FLT3 FMNL2 FNDC3B FPR1 FPR2 FRMD4A FRY FURIN FYN G0S2 G6PD GAB2 GADD45A GALM GALNT10 GAS7 GCA GFOD1 GK GK5 GLCCI1 GLIPR2 GLMN GLT1D1 GNA15 GNG2 GPCPD1 GPR160 GPR171 GPR34 GPR65 GRB10 GYPC GZMB H1-3 H2AX H4C3 HCK HERC1 HERC2 HERC5 HERPUD2 HIF1A HIPK2 HLA-DQA1 HLA-DQB1 HMCES HOMER1 HOPX HPS3 HPSE HRH2 HSP90AB1 HSPA1A HSPA1B HSPA8 HSPE1 HSPH1 HTATIP2 ID2 IER5L IFI30 IFITM2 IFITM3 IKZF1 IKZF3 IL10 IL1R1 IL1R2 IL2RG IL32 IL6R IL7R IMPA2 INSIG1 INSR INTS6 INTS6L IPCEF1 IQSEC1 IRAK3 ITGA4 ITGA5 ITGAM ITGAX ITK ITM2A JARID2 JUN KCNE3 KCTD20 KDM2B KIF13A KLF12 KLHL2 KLHL6 KLRK1 KRR1 KYNU LACC1 LATS2 LBH LCP2 LDLR LDLRAD3 LEPROTL1 LGALS1 LGMN LILRA5 LILRA6 LILRB1 LILRB2 LILRB3 LIMS1 LIPN LMO4 LMTK1 LONRF3 LPCAT1 LRBA LRRC8C LRRK2 LST1 LTA4H LTB4R LYZ MAMLD1 MAN2A2 MAP2K1 MAP2K3 MAP3K20 MAP3K8 MAP4K4 MCEMP1 MEFV METTL22 MGAT4A MGAT5 MGST1 MMP19 MNAT1 MNDA MOB3B MPC2 MPEG1 MPHOSPH6 MPP7 MPZL3 MRPL1 MTFR1 MTHFD2L MTRFR MVB12B MX2 MXD1 MXRA7 MYD88 MYLIP MYO1D MYO1F MYO1G MYO9B MZT2A N4BP2 NAMPT NAP1L4 NASP NCF2 NCK2 NCOA7 NCOR2 NFAM1 NFATC2 NFE2L3 NIBAN1 NIBAN2 NKAP NLRC4 NLRP3 NOCT NOD2 NOP56 NOTCH2 NR3C1 NRGN NSMCE3 NUMB NUP214 ODC1 ODF2L OFD1 OGFRL1 OXCT1 OXNAD1 OXSR1 P2RY1 PAPSS2 PARP8 PBX4 PBXIP1 PCNX2 PDE3B PEBP1 PECAM1 PEDS1 PES1 PGD PGS1 PHC2 PHF1 PID1 PIK3IP1 PIK3R3 PIK3R5 PITHD1 PLAUR PLBD1 PLCB1 PLCL1 PLCXD1 PLD1 PLIN3 PLSCR1 PMP22 PPARG PPIF PPM1F PPM1K PPP1R13B PPP1R16B PPP3CC PRAM1 PRDM1 PRELID1 PRKACB PRKCB PRKCH PRKCQ PSIP1 PTGER4 PTGR3 PTK2B PTPN22 PTPN4 PTPRE PYGL RAB11A RAB31 RABGAP1L RALGDS RAP1GDS1 RASSF2 RASSF3 RBM38 RBP7 RCAN3 RESF1 RETN RFTN1 RFX3 RGCC RGS1 RGS18 RHOH RHOU RILPL2 RIN3 RNASE1 RNASE2 RNF125 RNF141 RNF144B RNF19A RORA RPA3 RPAP2 RPS6KA5 RSBN1 RUNX1 RUNX2 RUNX3 RXRA S100A12 S100A4 S100A6 S100A8 S100A9 SARAF SAV1 SC5D SCML4 SDC2 SDC4 SEC24D SECTM1 SEL1L3 SELENOM SEMA6B SEPTIN11 SERPINA1 SERPINB1 SERPINB2 SERPINB8 SESTD1 SGMS2 SH2B3 SH3BGRL3 SH3BP2 SH3BP5 SHTN1 SIGLEC14 SIGLEC5 SIGLEC9 SINHCAF SIPA1L1 SIRPB1 SIRPB2 SIRT5 SKAP1 SKI SLA2 SLC11A1 SLC12A2 SLC16A10 SLC16A6 SLC1A5 SLC22A15 SLC22A4 SLC25A26 SLC25A37 SLC25A4 SLC38A1 SLC43A2 SLC44A1 SLC4A7 SLC6A6 SLC9A8 SLC9D1 SLCO2B1 SLFN12L SMYD3 SNRPN SNTB1 SNTB2 SOCS1 SOCS3 SOD2 SORCS2 SP140 SP3 SP4 SPI1 SPON2 SPTAN1 SRSF7 SS18L2 ST6GAL1 ST6GALNAC3 STARD4 STAT4 STIM2 STK4 STK40 STMN1 STRBP STXBP2 SULF2 SULT1A1 SUPT3H SVIP SYNE1 SYNE2 SYTL2 SYTL3 TAGAP TALDO1 TANC2 TARS3 TBC1D2 TBC1D7 TBC1D8 TBXAS1 TC2N TENT5C TERF1 TET2 TFDP1 TFPI TGIF2 THBD THBS1 THEMIS THEMIS2 TICAM1 TKT TLNRD1 TMCC3 TMEM123 TMEM170B TMEM243 TMIGD3 TNFAIP3 TNFRSF1A TNFRSF1B TNFSF13B TNIK TNRC6C TOX TPD52 TPM4 TPST1 TREM1 TRERF1 TRMT6 TSC22D3 TSPO TSPYL1 TSPYL2 TSTD1 TTC33 TUBA1A TUBA1B TUBA4A TUT4 TXLNG TXNIP TYMP UAP1 UBE2R2 UBE2S UBXN2B UHRF2 UPP1 URI1 USP53 USP9Y VAV2 VCAN VDR VEGFA VNN1 VRK2 WARS1 WDR74 WIPI1 XYLT1 YBX3 YPEL2 ZBED4 ZBTB20 ZBTB38 ZC3HAV1 ZEB1 ZEB2 ZFP36L2 ZMYND11 ZNF10 ZNF281 ZNF385A ZNF438 ZNF516 ZNF710 ZNF804A ZNF83 ZNF831

Column: mmc5.xlsx-Macrophage_SC_DEGs-Gene
Genes (471): A2M ABCA1 ABL2 ABLIM1 ACAP1 ACP2 ACP5 ADAM15 ADAM9 ADAP2 ADGRG6 ADORA3 AGAP3 AKNA ALDH1A1 AMDHD2 AMPD3 ANKH ANKRD28 ANXA4 AOAH AP2A2 APBA2 APP ARHGAP18 ARHGAP22 ARHGAP6 ARHGEF10L ARHGEF3 ARID3A ATF7IP ATOSA ATP6V0A1 ATP8A1 AXL BACH2 BAG3 BAIAP2 BATF BCAT1 BCL11B BIN2 BIRC3 BLVRA BLVRB BNC2 BTD BTG1 BTK C1QA C1QB C1QC C1orf54 C2 CABLES1 CALM3 CAMK4 CAMSAP2 CARM1 CASP8 CBLB CCDC88C CCL4 CCL5 CCND1 CCR1 CCSER2 CD14 CD163 CD163L1 CD2 CD209 CD247 CD36 CD3D CD3E CD3G CD4 CD48 CD52 CD68 CD69 CD7 CD8A CD96 CDC14A CDC42BPB CDC42SE2 CEMIP2 CFD CHID1 CLEC10A CLEC2D CLIC2 CLTC CMKLR1 CNOT10 CNOT6L CNRIP1 CNTLN COLEC12 COLGALT1 CPD CPED1 CPM CPNE8 CR1 CREG1 CRIP1 CRYBG1 CSF1R CST3 CTSB CTSL CTSZ CTTNBP2NL CUEDC1 CYBB CYBRD1 CYFIP1 CYTIP DAAM2 DAB2 DAPK1 DAPK2 DEPTOR DIP2C DISP1 DNAJA4 DNM1 DNPH1 DOCK1 DOCK7 DRAM1 DTNA DUSP16 DUSP2 EBI3 EDA EEPD1 EGFL7 EI24 EIF2AK4 EML4 EMP1 ENG EPS8 ESR1 ETS1 ETV5 EVL F13A1 FAH FAM20C FCGBP FCGR2A FCGR2B FCGR3A FCGRT FGFR1 FGL2 FHIT FKBP11 FMN1 FMNL2 FNIP2 FOLR2 FOXK2 FPR3 FRMD4A FRMD4B FSCN1 FUCA1 FUCA2 FYN G3BP2 GAS2L3 GAS6 GAS7 GASK1B GATM GBA1 GFRA2 GLCCI1 GLMP GNB4 GOLIM4 GPAA1 GPR171 GPR183 GPR34 GPR65 GPX3 GRAMD2B GRN GSN H1-10 H4C3 HBEGF HDAC9 HERC5 HERPUD2 HLA-F HMOX1 HNMT HSD17B12 HSPA1A HSPA1B HSPA6 HSPB1 HTRA1 ICAM1 IDH1 IGF1 IGFBP4 IGSF21 IKZF1 IKZF3 IL18R1 IL2RG IL32 IL7R IPCEF1 ISG20 ITGA4 ITGA9 ITGAM ITGB5 ITK ITM2A ITPRIPL2 ITSN1 KAT6B KCNK6 KCTD12 KIF16B KIF1B KLF10 KLF4 KLRD1 KLRK1 KMO LAMP1 LBH LEPROTL1 LGALS3BP LGMN LHFPL2 LILRB5 LIMD2 LIPA LMNA LPIN1 LRP1 LRRC25 LSP1 LYVE1 MAF MARCKSL1 MARCO MB21D2 MCOLN1 MCTP2 ME1 MERTK MFSD1 MGLL MIMS1 MITF MMD MMP14 MMP19 MPEG1 MPP1 MPP7 MPPED2 MRC1 MRPL1 MS4A14 MS4A4A MS4A6A MS4A7 MSI2 MSR1 MTFR1 MTSS1 MYO5A MYO7A MYOF NAGA NAGLU NAP1L4 NFIC NIBAN1 NR3C1 NRP1 NRP2 ODF2L OSBPL1A OXCT1 OXNAD1 PARP8 PBX4 PDCD4 PDCL3 PDE2A PDE3B PDE4D PDE4DIP PDE7A PDE7B PDGFB PDGFC PDIA4 PDK4 PEAK1 PELI2 PITPNC1 PKIB PLA2G15 PLBD2 PLCB1 PLD3 PLEK PLTP PLXNA2 PLXNB2 PLXND1 PMP22 PON2 PPP1R16B PPP2R5C PRKCH PRKCQ PTAFR PTMS PTPN22 PTPN4 PXDC1 RAB20 RAB27A RABGAP1L RAPH1 RASAL2 RASGRP2 RASSF4 RBM38 RCAN1 RENBP RESF1 RFX2 RGL1 RHOB RHOBTB1 RHOH RHOU RIPOR2 RNASE1 RNF125 RNF19A RORA RPS6KA2 RSBN1 RTN1 RUNX2 RYR1 SASH1 SCARB1 SCARB2 SCML4 SDC3 SDS SELENOP SEMA4A SERPING1 SGPL1 SH3PXD2B SHB SHMT1 SIGLEC1 SIGLEC9 SKAP1 SLC12A7 SLC16A10 SLC18B1 SLC1A3 SLC25A44 SLC2A9 SLC31A1 SLC35F6 SLC36A1 SLC38A1 SLC38A6 SLC38A7 SLC40A1 SLC43A3 SLC7A8 SLC8B1 SLC9A9 SLCO2B1 SMAD3 SMPDL3A SNX24 SNX8 SOCS1 SP140 SPATS2L SPIRE1 SPNS1 SPRED1 ST18 STAB1 STARD13 STAT4 STAT5B STK17A STK4 SYNE2 SYTL2 SYTL3 TARS3 TBC1D12 TBC1D16 TBC1D9 TCEAL9 TCF4 TCN2 TENT5C TG TGFBI THEMIS THRB TLR4 TMEM176A TMEM176B TMEM51 TMT1A TNFAIP3 TNFRSF11A TNFRSF21 TNFSF13 TNS1 TNS3 TPP1 TRERF1 TSC22D3 TSPAN33 TSPAN4 TSPYL2 TTC33 TTC39C TTL TTN TTYH3 TUBA4A TUBB TUBB6 UACA UBE2S UHRF2 UNC93B1 UST VSIG4 WLS WNT2B WWC2 ZEB1 ZFHX3 ZFP36L2 ZNF503 ZNF831

Column: mmc5.xlsx-T-Cell_SC_DEGs-Gene
Genes (1065): A2M ABCA1 ABCB1 ABCC1 ABCC4 ABHD2 ABL2 ABLIM1 ABTB2 ACAP1 ACOT9 ACP5 ACSL1 ACSL4 ACTB ACTN1 ACTR2 ADA2 ADAM28 ADAM9 ADAMTS17 ADAMTS2 ADAP2 ADGRE2 ADISSP ADM AFMID AGFG1 AGPAT2 AGTRAP AIF1 AKNA AKR1A1 AKR1B1 AKT3 ALCAM ALDH2 ALOX5 ALOX5AP AMPD3 ANKRD13C ANKRD28 ANPEP ANTXR2 ANXA2 ANXA4 ANXA5 AOAH AP2A2 AP2S1 APAF1 APBA2 APOE APP AQP9 ARAP1 ARAP2 ARHGAP18 ARHGAP21 ARHGAP24 ARHGEF3 ARHGEF7 ARID3A ARPC1B ARPC3 ARPC5 ARRB2 ARSG ASAH1 ASPH ASXL1 ATF3 ATF6 ATF7IP ATOSA ATP11A ATP13A3 ATP2B4 ATP6AP1 ATP6AP2 ATP6V0A1 ATP6V0B ATP6V0D1 ATP6V1B2 ATP6V1C1 ATP6V1F ATP8A1 ATP8B4 AUTS2 AVEN AXL B3GNT5 BACH2 BASP1 BATF BAZ2B BCAT1 BCL11B BCL2A1 BCL3 BICDL1 BICRAL BLMH BLVRA BLVRB BMP2K BNC2 BNIP3L BRD1 BRI3 BTD BTG1 BTK BUB3 C1QA C1QB C1QC C1orf162 C3 C3AR1 C5AR1 C5AR2 CALHM6 CALM3 CAMK4 CAMSAP2 CAPG CAPN7 CAPNS1 CARNMT1 CASK CASP1 CASP8 CAT CBLB CCDC6 CCDC66 CCDC88A CCDC97 CCL3 CCL4 CCL5 CCND2 CCR1 CCSER2 CD14 CD151 CD160 CD163 CD163L1 CD2 CD226 CD247 CD300A CD300E CD302 CD33 CD3D CD3E CD3G CD4 CD6 CD63 CD68 CD69 CD7 CD74 CD83 CD86 CD8A CD8B CD93 CD96 CDC14A CDC37L1 CDC42SE2 CDK14 CDKN1B CDKN2AIP CEBPD CEBPZ CEMIP2 CEP120 CEP170 CERS6 CFD CFP CHST15 CIITA CITED2 CLDND1 CLEC12A CLEC2D CLEC4E CLEC7A CLIC1 CLIC4 CLIC5 CLIP1 CLN8 CLTC CNDP2 CNEP1R1 CNOT10 CNOT6L COMMD9 COMT CORO1C COTL1 CPEB4 CPM CPNE8 CPPED1 CPVL CRACR2A CREB5 CREBZF CREG1 CRIM1 CRISPLD2 CRTAM CRTAP CRYBG1 CSF1R CSF2RA CSF3R CSGALNACT1 CST3 CSTA CTBP2 CTBS CTNNA1 CTNNBL1 CTNND1 CTSA CTSB CTSD CTSH CTSL CTSS CTSZ CTTNBP2NL CXCL16 CXCL2 CXCL8 CXCR4 CXCR6 CYBA CYBB CYFIP1 CYP1B1 CYRIA CYTIP DAAM2 DAB2 DAP DAPK1 DAPK2 DBF4 DBNDD2 DCTN6 DDAH2 DDX24 DECR1 DENND3 DENND5A DERA DHX34 DIMT1 DMXL2 DNAJC10 DNAJC13 DNAJC5 DNAJC9 DNMBP DOCK4 DPYSL2 DST DUSP16 DUSP2 DUSP23 DYNLL2 E2F3 ECI2 EEIG1 EEPD1 EFHD2 EIF2AK4 EIF4EBP1 ELF2 EMB EMILIN2 EML4 EMP1 EMP3 ENG EPB41 EPB41L3 EREG ERF ERGIC1 ETHE1 ETS1 ETS2 ETV6 EVA1C EVI5 EVL F13A1 FAM117A FAM117B FAM135A FAM13A FAM177A1 FAM20A FAM20C FBP1 FBXO21 FBXO32 FCER1G FCGR2A FCGR2B FCGR3A FCGRT FCHO2 FCN1 FERMT3 FES FGD2 FGD4 FGL2 FGR FHIT FIBP FKBP11 FKBP15 FKBP1A FLOT1 FMN1 FMNL2 FNDC3A FNDC3B FNIP2 FPR1 FPR3 FRAT2 FRMD4A FRMD4B FRY FTH1 FTL FUCA1 FUCA2 FUOM FURIN FYN G3BP2 GAA GAB2 GABARAP GADD45A GALNT11 GAS7 GASK1B GATA3 GCA GCC2 GCNT1 GFOD1 GFPT2 GK GK5 GLCCI1 GLIPR2 GLMN GM2A GNA12 GNA13 GNA15 GNAO1 GNAQ GNB4 GNB5 GNG10 GNS GOLGA8A GOLGA8B GPD2 GPHRB GPNMB GPR15 GPR160 GPR171 GPR183 GPR34 GPR65 GRAP2 GRB2 GRINA GRK3 GRN GSAP GSN GSPT1 GSTO1 GZMH GZMM H1-10 H1-3 H2AC20 H2AX H2AZ1 H4C3 HAVCR2 HBEGF HCK HDAC9 HELB HERC5 HERPUD2 HEXA HEXB HEXIM1 HIF1A HIPK2 HLA-DMA HLA-DMB HLA-DPA1 HLA-DPB1 HLA-DQA1 HLA-DQB1 HLA-DRA HLA-DRB1 HMCES HMOX1 HMOX2 HNMT HOMER1 HOPX HPS3 HSD17B12 HSD17B4 HSPA1A ICAM1 ID2 IDH1 IER3 IFI30 IFITM2 IFITM3 IFNGR2 IGFLR1 IGSF6 IKZF1 IKZF3 IL10 IL10RB IL12RB2 IL13RA1 IL18 IL1R1 IL1R2 IL1RAP IL2RG IL32 IL6R IL6ST IL7R INSIG1 INSR IPCEF1 IRAK1 IRAK3 IRF8 IRS2 ISCA1 ITGA1 ITGA4 ITGA5 ITGA9 ITGAE ITGAM ITGAX ITGB1 ITGB2 ITK ITM2A ITSN1 JARID2 JDP2 JMJD6 JMY KANTR KAT6B KCNE1 KCNQ1 KCTD12 KCTD20 KIAA0930 KIF13A KIF21A KLF10 KLF12 KLF4 KLF7 KLHL2 KLRC4 KLRK1 KMT2A KPNA5 KRR1 KYNU LACC1 LAIR1 LAMP2 LAMTOR1 LAMTOR2 LAMTOR4 LAPTM4A LAPTM5 LAT2 LATS2 LBH LCK LCP2 LDLR LDLRAD3 LEPROT LEPROTL1 LGALS1 LGALS3 LGALS9 LGMN LHFPL2 LILRA5 LILRA6 LILRB2 LILRB3 LILRB4 LIMS1 LIPA LMBR1 LPAR6 LPCAT1 LPCAT2 LPIN1 LRMDA LRP1 LRRK2 LST1 LTBR LY86 LY96 LYN LYZ MACROH2A1 MAFB MAFG MAML3 MAN2B1 MANBA MAP2K1 MAP3K20 MAP3K8 MAP4K3 MARCKS MARCKSL1 MARCO MB21D2 MBNL1 MCF2L2 MCOLN1 MCTP1 MED30 MEF2C MERTK MFSD1 MFSD6 MGAT1 MGAT4A MGST1 MGST2 MITF MLLT3 MMP19 MNAT1 MNDA MOB3A MOB3B MPEG1 MPHOSPH6 MPP1 MPP7 MPZL3 MRC1 MRPL1 MS4A14 MS4A4A MS4A4E MS4A6A MS4A7 MSL2 MSR1 MT2A MTFP1 MTFR1 MTSS1 MVB12B MXD1 MXI1 MXRA7 MYD88 MYO1E MYO1F MYO1G MYO9B MYOF N4BP2 NAIP NAMPT NAP1L4 NASP NCF2 NCF4 NCK2 NCKAP1L NCOA2 NCOR2 NCSTN NDFIP1 NDUFAF6 NECTIN2 NFAM1 NFIC NFKBID NHSL1 NIBAN1 NICOL1 NINJ1 NKAP NME1 NME7 NMRK1 NOCT NOP56 NOTCH2 NPC2 NPL NQO2 NR3C1 NR3C2 NRP1 NSMCE3 NUDT16 NUMB OCIAD2 ODC1 ODF2L OFD1 OLR1 OPRM1 OPTN OSBPL1A OSBPL8 OTUD1 OXCT1 OXNAD1 P2RX4 P2RY10 PAF1 PAK1 PALLD PAPSS2 PARD6G PARP8 PARVG PATJ PBX4 PBXIP1 PCED1B PDCD4 PDCL3 PDE3B PDE7A PDIA4 PDK4 PEAK1 PECAM1 PEPD PFKL PGD PGLS PGS1 PHACTR1 PHC2 PHF1 PHF12 PID1 PIK3AP1 PIK3IP1 PIK3R5 PILRA PITHD1 PITPNC1 PKM PLA2G4A PLAGL1 PLAUR PLBD1 PLBD2 PLCL1 PLD3 PLEK PLIN3 PLSCR1 PLTP PLXDC2 PLXNC1 PMP22 POLR3C PPARD PPARG PPIF PPM1K PPP1CA PPP1R13B PPP1R16B PPP1R18 PPP1R2 PPP2R2B PPP2R5C PPT1 PPWD1 PRCP PRDX3 PRDX4 PREPL PRKAG2 PRKCH PRKCQ PSAP PSD3 PSIP1 PSTPIP2 PTAFR PTGER4 PTMS PTPN12 PTPN18 PTPN22 PTPN4 PTPN9 PTPRE PTTG1 PYCARD PYHIN1 QKI RAB11FIP3 RAB13 RAB20 RAB31 RAB32 RABGAP1L RAC1 RALB RAPH1 RASA1 RASGRP1 RASGRP3 RASSF2 RASSF3 RASSF4 RBM38 RBM47 RBP7 RCAN3 RCBTB2 RELB RESF1 RFTN1 RFX2 RGCC RGL1 RGS19 RHBDF2 RHOB RHOH RHOQ RHOT1 RILPL2 RIN2 RIN3 RNASE1 RNASE2 RNASE6 RNASEK RNASET2 RNF125 RNF13 RNF130 RNF141 RNF144B RNF19A RNPEP RORA RP2 RPAP2 RPP21 RPS6KA5 RRAS2 RREB1 RSBN1 RUNX1 RUNX2 RUNX3 RXRA S100A11 S100A12 S100A4 S100A6 S100A8 S100A9 SARAF SAT1 SBF2 SC5D SCAMP2 SCARB2 SCIMP SCML4 SCPEP1 SDC2 SDC4 SDCCAG8 SDS SELENOP SEMA4A SEMA6B SEPTIN1 SERPINA1 SERPINB1 SERPINB6 SERPINB8 SERPINF1 SESTD1 SFT2D1 SGK1 SH2B3 SH2D2A SH3BGRL3 SH3BP2 SH3BP5 SH3PXD2B SH3TC1 SHKBP1 SHTN1 SIGLEC10 SIGLEC9 SIPA1L1 SIPA1L2 SIRAL2 SIRPA SIRPB2 SKAP1 SKAP2 SLA2 SLAMF6 SLC11A1 SLC12A2 SLC15A3 SLC16A10 SLC16A6 SLC1A3 SLC25A13 SLC25A37 SLC25A4 SLC31A2 SLC35D1 SLC38A1 SLC39A1 SLC40A1 SLC43A2 SLC44A1 SLC49A4 SLC7A5 SLC7A7 SLC8A1 SLC8B1 SLC9A9 SLC9D1 SLCO2B1 SLFN12L SMAD7 SMARCA2 SMS SNTB2 SNX10 SNX25 SNX29 SNX3 SNX8 SOCS1 SOCS3 SOD2 SORT1 SPAG1 SPART SPG21 SPI1 SPOCK2 SPON2 SPRED1 SPRY1 SPTAN1 SRGAP1 SRGAP2 SRGAP2B SS18L2 ST18 STAB1 STARD13 STAT4 STAT6 STK17A STK3 STK4 STMN1 STX11 STX4 STX7 STXBP2 SULF2 SUPV3L1 SVIP SWAP70 SYK SYNE2 SYNGR2 SYTL2 SYTL3 TAF4B TALDO1 TAMALIN TARS3 TBC1D2 TBC1D8 TBC1D9 TBCC TBXAS1 TC2N TCF4 TCIRG1 TCN2 TCOF1 TENT5C TET2 TET3 TFDP1 TFEC TFPI TG TGFBI TGIF2 THBD THBS1 THEMIS THEMIS2 THUMPD1 TIAM1 TIMP1 TIMP2 TKT TLNRD1 TLR2 TLR4 TMCC3 TMEM106A TMEM170B TMEM263 TMEM64 TMT1A TNFAIP2 TNFAIP3 TNFRSF1A TNFRSF21 TNFSF13 TNFSF13B TNFSF8 TNRC6C TNS3 TOM1 TOX TPK1 TPM4 TPP1 TPST1 TRAPPC5 TRAT1 TREM1 TREM2 TRERF1 TRIB1 TRIO TSC22D3 TSPAN5 TSPO TSPYL1 TSPYL2 TSTD1 TTC33 TTC39C TTYH3 TUBA4A TUBB TUBB6 TWF2 TXLNG TXNIP TYMP TYROBP UBE2E2 UBE2F UBE2R2 UBE2S UBXN2B UGP2 UHRF2 UNC93B1 UPP1 UQCRC1 USP20 USP9Y VAMP3 VAMP8 VAV2 VCAN VDR VEGFA VMA21 VSIG4 VSIR WARS1 WBP1L WDFY3 WDFY4 WIPI1 WNT2B XPO6 XRCC4 YPEL5 ZBED4 ZBTB38 ZC3HAV1 ZEB1 ZFHX3 ZFP36L2 ZMIZ1 ZNF10 ZNF385A ZNF438 ZNF516 ZNF710 ZNF831 ZNHIT3 ZYX

Column: mmc5.xlsx-Myofibroblast_SC_DEGs-Gene
Genes (686): A4GALT ABCA6 ABCA9 ABCB1 ABCC4 ABCD3 ABCG2 ABI3BP ABL2 ABLIM1 ABLIM3 ACACB ACER3 ACKR1 ACKR3 ACTA2 ACTG2 ADAM15 ADAM22 ADAMTS19 ADAMTS9 ADARB1 ADCY2 ADCY4 ADGRG1 ADGRL3 ADGRL4 ADH1B AFAP1 AFF3 AKR1C3 ALCAM ALDH1A2 ANGPTL1 ANK3 ANO2 ANO4 ANXA1 AOX1 AP1S2 APOL3 APOLD1 AQP1 ARHGAP23 ARHGAP26 ARHGAP28 ARHGAP29 ARHGAP31 ARHGAP42 ARHGAP6 ARHGDIB ARHGEF25 ARHGEF3 ARID5A ARL4A ARL4C ARPC1B ATP1A1 ATP1B1 ATP8B1 ATRNL1 B3GALNT2 BAG2 BAIAP2 BASP1 BCAM BCR BEX2 BHLHE40 BMP2 BMP5 BMPR1A BMPR2 C1QL1 C1QTNF1 C1QTNF7 C1orf54 C3 C7 CADM2 CADPS2 CALCRL CALD1 CALHM2 CAP2 CARD8 CARMIL1 CAVIN2 CBLB CBR3 CCDC102B CCDC181 CCDC3 CCDC69 CCL14 CCL23 CD248 CD34 CD58 CD59 CD74 CD93 CDC42EP3 CDH11 CDH5 CDK17 CDYL2 CELF2 CEP112 CEP85L CFI CHCHD10 CHMP1B CHN1 CHSY3 CILP CLDN5 CLEC14A CLU CMIP CMYA5 CNKSR3 CNN1 CNTN1 CNTN3 CNTN4 COL1A1 COL24A1 COL3A1 COL4A1 COL4A5 COL4A6 CPED1 CPVL CPXM2 CRIM1 CRIP1 CRIP2 CSF1 CST3 CYP1B1 CYP4B1 CYTH1 CYYR1 DACH1 DAPK1 DCBLD2 DCLK1 DENND2B DEPP1 DHRS3 DIPK2B DLGAP1 DMD DNAJC18 DOC2B DOCK11 DOCK4 DOCK5 DOCK9 DOK6 DPT DUSP23 DUSP6 EBF1 EBF3 ECSCR EDIL3 EDNRA EFEMP1 EFNA1 EFNB2 EGFL7 EHD4 ELK3 ELMO1 EMCN ENAH ENG ENPP1 ENTPD1 EPAS1 EPB41L3 EPB41L4A EPHA7 EPHB4 ERG ESAM EXOC6 EYA4 F3 F8 FAM13A FAM162B FAM171A1 FAM89A FBLN2 FBLN5 FBN1 FBXO32 FCHSD2 FGD5 FGF13 FHIT FHL1 FHL2 FIBIN FILIP1 FKBP1A FLI1 FLRT2 FLT1 FNBP1L FNIP2 FOXC1 FOXF1 FRMD3 FRMD4A FRMD4B FST FXYD1 FXYD5 FZD1 FZD4 FZD7 GADD45G GALNT15 GARRE1 GAS1 GASK1B GGT5 GIMAP4 GIMAP7 GLCCI1 GLIPR1 GNA14 GNAL GOLM1 GPM6A GPM6B GPNMB GPR137B GPX3 GRID2 GRM8 GSN GTF2IRD1 HAAO HAND2 HDGFL3 HEG1 HES1 HHIP HIPK3 HLA-DMA HLA-DPA1 HLA-DPB1 HLA-DQA1 HLA-DRA HLA-DRB1 HLA-E HOMER1 HOXA10 HOXA11 HOXA13 HS3ST2 HSD17B2 HSD17B6 HSPBAP1 HSPG2 HYAL2 ICA1 ICAM1 ICAM2 IFI16 IFI27 IFT81 IGF1 IGFBP3 IGFBP4 IGFBP6 IGFBP7 IL13RA1 IL1RAPL1 IL33 IL3RA INPP1 IRAG1 IRS1 ITGA6 ITGA8 ITGA9 ITGB4 ITGB8 ITM2A ITM2C ITPKC JAM2 KALRN KANK3 KBTBD2 KCNMA1 KCNMB1 KCTD12 KHDRBS2 KIAA0513 KLF2 KLF7 KLHL13 KRT17 L3MBTL4 LAMA2 LAMC3 LDB2 LDLRAD3 LIFR LMCD1 LMO2 LMO3 LMOD1 LOXL2 LPCAT4 LRFN5 LRIG3 LRP5 LRRC1 LRRC32 LRRC3B LSP1 LTBP1 MACROD2 MAGI1 MAML3 MAN2A1 MAP1B MAP3K11 MAP3K8 MAPRE2 MARCKS MARCKSL1 MAST4 MATN2 MBNL1 MCTP1 MCTP2 MCUB MDFIC ME1 MECOM MEF2C MET METRNL MFAP4 MFAP5 MFHAS1 MGAT4A MGP MGST2 MICAL2 MMP16 MMRN1 MMRN2 MOXD1 MPZL2 MRGPRF MRTFB MSI2 MSR1 MSX1 MSX2 MTUS1 MUSK MYC MYCT1 MYH11 MYLK MYO10 MYOC MYOCD MYOF MYRIP NAA16 NAV2 NAV3 NBL1 NCK2 NDNF NDRG1 NECTIN2 NEDD4L NEDD9 NEGR1 NELL2 NEO1 NET1 NEURL1B NFATC1 NFIB NIBAN1 NISCH NLGN4Y NLRP1 NNMT NOSTRIN NPDC1 NPEPL1 NPR1 NR2F1 NRARP NRG1 NT5DC2 NT5E NTF3 NTN4 NTRK3 NUAK1 OGN OLFM1 OMD OSBPL10 OSR2 PAG1 PALLD PALM2AKAP2 PALMD PAPPA PARM1 PAWR PAXX PBXIP1 PCDH17 PCDH7 PCLO PCOLCE2 PCSK2 PDE10A PDE2A PDE3B PDE4D PDE7B PDGFC PDGFD PDK4 PDLIM3 PDPN PDZRN3 PDZRN4 PECAM1 PEG10 PFKP PGM2L1 PGR PI16 PIEZO1 PIK3C2A PIK3R3 PITX1 PITX2 PKP4 PLA2G2A PLAAT3 PLAGL1 PLCXD3 PLEKHA5 PLEKHG1 PLEKHH2 PLEKHO2 PLPPR4 PLSCR1 PLSCR4 PLVAP PLXNA2 PLXND1 PNP PODN PODXL POU6F2 PPM1L PPP1R12B PPP1R9A PRDM1 PRDM6 PRELP PRICKLE2 PRKAR2B PRKCH PROCR PROS1 PROX1 PRUNE2 PSD3 PSMB9 PTCH1 PTGDS PTGIS PTK7 PTPN11 PTPN12 PTPN13 PTPN14 PTPRB PTPRD PXDC1 PXN QSOX1 RAI14 RALGAPA2 RALGDS RAMP1 RAMP2 RAMP3 RAPGEF1 RAPGEF4 RAPGEF5 RAPH1 RASA4 RASAL2 RASIP1 RASSF1 RASSF4 RBFOX1 RBP4 RCAN2 RCSD1 RFTN1 RGS16 RHOBTB1 RHOJ RIC3 RNASE1 RND1 RNF112 ROR2 RORB RPGR RSPO3 RUNX1 RUNX1T1 RUNX2 RYR3 S100A16 S100A4 S1PR1 SAMD11 SAMD5 SAMHD1 SASH1 SCARA5 SDC1 SDC4 SEC14L1 SELE SELP SEMA4D SEMA6A SEPTIN6 SERPINA3 SERPINB1 SFRP1 SFRP2 SGCZ SH3BP5 SHANK3 SHE SHROOM4 SIAH2 SLC14A1 SLC1A1 SLC1A3 SLC22A3 SLC2A3 SLC44A1 SLC44A2 SLC49A4 SLC4A4 SLC7A8 SLCO2A1 SLCO3A1 SLIT3 SMAD9 SMAP2 SMIM3 SMOC2 SNRK SNTG2 SOBP SOD3 SORBS2 SORCS1 SOX18 SOX5 SOX6 SPNS2 SPOCK1 SPON1 SPTBN1 SPTLC2 SRGAP1 SRGN ST6GAL1 ST6GALNAC3 ST8SIA1 STXBP6 SULF1 SULF2 SVEP1 SWAP70 SYNE2 SYNPO2 SYT1 TACR1 TACR3 TAFA2 TAGLN TAMALIN TANC1 TBC1D4 TBL1X TBX2 TBX3 TC2N TCF21 TCIM TCN2 TDRP TEK TENM2 TGFB1I1 TGFBI TGFBR2 TGM2 THBD THSD4 TIAM1 TIE1 TINAGL1 TJP2 TLE4 TLL1 TLN2 TM4SF1 TMEM132C TMEM176B TMEM255B TMEM70 TMEM88 TMOD1 TMTC1 TNC TNFAIP1 TNFAIP8 TNFRSF21 TNFSF10 TNIK TNXB TPD52L1 TPM1 TPM3 TPST2 TRABD2B TRPA1 TRPC3 TSPAN2 TSPAN7 TWIST1 UBR4 UNC5C UPP1 USP54 VIM VIPR2 VIT VSTM4 VWF WBP1L WEE1 WFDC1 WFDC2 WNT4 WWC2 YPEL2 ZNF385D ZNF532 ZNF536 ZNF711 ZNRF1

Column: mmc5.xlsx-Peri-urothelial_FB_SC_DEGs-Gene
Genes (452): ABCB1 ABCG2 ABLIM1 ABLIM3 ABTB2 ACER3 ACKR1 ADAM12 ADAM15 ADAMTS9 ADAMTSL1 ADCY4 ADGRB3 ADGRG1 ADGRL4 ADIRF AFAP1 AFF3 AKR1C3 ALDH1A2 ALDH1A3 AMPD3 ANK3 ANKRD33B ANO2 AP1S2 APOE APOLD1 AQP1 AREG ARHGAP26 ARHGAP28 ARHGAP29 ARHGAP31 ARHGDIB ARHGEF3 ARID5A ARL4A ATP8B1 AXL BAMBI BASP1 BCAM BCR BGN BHLHE40 BMP5 BMPR2 CALCRL CARD8 CASKIN2 CAVIN2 CCDC181 CCDC3 CCL14 CCL23 CCN1 CCSER1 CD109 CD34 CD74 CD93 CDC42EP3 CDH11 CDH5 CDK17 CDKN1C CDYL2 CEBPB CFI CLDN5 CLEC14A CLEC1A CLIC2 CLMP CMIP CNKSR3 CNTN1 COL16A1 COL1A1 COL24A1 COL3A1 CPXM2 CREB3L1 CREM CRIP1 CRIP2 CTHRC1 CTTNBP2NL CYTH1 CYYR1 DACH1 DAPK1 DIPK2B DKK3 DNAJC18 DNM3 DOC2B DOCK11 DOCK4 DOCK5 DOCK9 DUSP23 DUSP6 EBF3 ECSCR EDNRA EDNRB EFNA1 EFNB2 EGFL7 EHBP1L1 EHD4 ELK3 ELMO1 EMCN ENDOD1 ENG ENPP1 ENPP2 EPAS1 EPB41L3 EPB41L4A EPHA4 EPHA7 EPHB4 EPHB6 ERG ERN1 ESAM ETS1 EXOC6 F3 F8 FADS2 FAM171A1 FAM20C FGD5 FGF13 FHL2 FLI1 FLNB FLT1 FNBP1L FOXF1 FRMD4A FRMD4B FRY FST FZD4 FZD6 GADD45G GALNT18 GARRE1 GEM GFOD1 GIMAP1 GIMAP4 GIMAP6 GIMAP7 GLIPR1 GNA14 GPM6A GPM6B GPR137B HDGFL3 HEG1 HIPK3 HLA-DMA HLA-DPA1 HLA-DPB1 HLA-DQA1 HLA-DQB1 HLA-DRA HLA-DRB1 HOMER1 HS3ST1 HS3ST2 HSD11B1 HSD17B2 HSPG2 HYAL2 ICA1 ICAM1 ICAM2 IFI27 IGFBP2 IGFBP5 IL13RA1 IL1RAPL1 IL33 IL3RA IL4R INPP1 IQCJ-SCHIP1 IRS1 ITGA6 ITGA8 ITGA9 ITGB4 ITGB8 ITM2C JAM2 JCAD KALRN KANK3 KCNN3 KCTD12 KLF2 KLF7 KLHL2 LAMA5 LAMC3 LDB2 LIFR LIMCH1 LIMS2 LMO2 LPCAT4 LRFN5 LRP5 LRRC1 LRRC32 LSAMP LSP1 LUM MAGI1 MAP3K11 MAST4 MCAM MCF2L MCTP1 MCUB MECOM MEF2C MET MFAP4 MFAP5 MFHAS1 MGAT4A MGST2 MICAL2 MMP19 MMRN1 MMRN2 MPHOSPH6 MPZL2 MRC2 MRTFB MSX2 MT1E MT1M MT2A MUSK MX1 MYCT1 MYO10 MYRIP NBL1 NDNF NDRG1 NEDD9 NET1 NEURL1B NHERF2 NOSTRIN NOTCH1 NPDC1 NR2F1 NR4A3 NRARP NRG1 NRN1 NRP1 NT5DC2 NTN4 NUAK1 OLFM1 OSR2 PALMD PAPPA PARM1 PCDH17 PCED1B PDE2A PDE3B PDGFRA PDK4 PDLIM5 PDPN PECAM1 PGR PHLDA1 PIEZO1 PIK3C2A PIK3R3 PIP4K2A PITX1 PKP4 PLA2G2A PLAAT3 PLAGL1 PLAUR PLCB4 PLCXD3 PLEKHG1 PLEKHH2 PLVAP PLXNA2 PLXND1 PML PNP PODXL POSTN PPM1L PRDM1 PRICKLE2 PRKCH PRRX2 PSD3 PTGDS PTGIS PTGS2 PTPN14 PTPRB RAI14 RALGAPA2 RALGDS RAMP1 RAMP2 RAMP3 RAPGEF1 RAPGEF3 RAPGEF4 RAPGEF5 RASA4 RASAL2 RASIP1 RDH10 RGS10 RHOJ RIPOR1 RNASE1 RND1 RND3 RNF24 ROR2 RORB RPGR RUNX1 RUNX2 RYR3 S1PR1 S1PR3 SAMD11 SDC4 SEC14L1 SELE SELP SEMA6A SEMA6B SEPTIN6 SERPINE2 SERPINE3 SGCZ SH3BGRL2 SHANK3 SHB SHE SHROOM4 SLC19A2 SLC22A3 SLC49A4 SLCO2A1 SLPI SMIM3 SMPDL3A SNAI2 SNCA SNRK SNTG2 SOCS1 SORBS2 SORCS1 SOX18 SOX7 SPNS2 SPON1 SPTLC2 SRGN ST6GAL1 ST6GALNAC3 SULF2 SWAP70 SYNE2 SYNGR2 SYNPO TACR1 TAFA2 TAMALIN TANC1 TANC2 TBC1D1 TBX2 TBX3 TCF21 TCIM TCN2 TEK TGFBI THBD THBS2 THSD4 TIAM1 TIE1 TINAGL1 TLL1 TM4SF1 TMEM132C TMEM176A TMEM176B TMEM255B TMEM88 TMTC1 TNFAIP1 TNFRSF10D TNFRSF21 TNIK TPD52L1 TPST2 TRABD2B TRHDE TRPA1 TSPAN13 TSPAN14 TSPAN18 TSPAN7 TWIST1 UPP1 USP54 VASN VCAM1 VEGFA VPS13A VSTM4 VWA1 VWF WARS1 WIPI1 WNT4 XYLT1 ZNF385D

Column: mmc5.xlsx-Lamina_propria_FB_SC_DEGs-Gene
Genes (580): A2M ABCB1 ABCC4 ABCG2 ABI3BP ABLIM3 ABR ACER3 ACKR1 ACKR3 ACTN1 ACTN4 ACYP1 ADAM15 ADAMTS5 ADAMTS9 ADAMTSL4 ADCY4 ADGRD1 ADGRG1 ADGRG2 ADGRL2 ADGRL4 ADH1B ADIRF AFAP1 AMOTL1 ANGPTL2 ANKFN1 ANKRD33B ANO2 AP1S2 APBB1IP APOLD1 AQP1 ARHGAP23 ARHGAP26 ARHGAP31 ARHGDIB ARHGEF3 ARHGEF7 ARID5A ARL15 ARL5B ASAP1 ATP11A ATP11C ATP1A1 ATP8B1 B4GALT5 BACE2 BAZ1A BCAM BCL2L1 BCL3 BCR BHLHE40 BICD1 BMPR2 BST1 C17orf58 CA12 CACHD1 CADM3 CADPS2 CALCRL CAMP CARD8 CAV2 CAVIN2 CCDC3 CCDC51 CCDC68 CCL14 CCL2 CCL23 CCN5 CCSER1 CD248 CD68 CD74 CD93 CDC42EP3 CDH5 CDK17 CDKN1A CEMIP2 CEP112 CES1 CFB CFD CFI CHN1 CLDN5 CLEC14A CLEC3B CMIP CMTM8 CNKSR3 CNST CNTN4 COL12A1 COL15A1 COL18A1 CPD CPNE8 CPT1A CPXM2 CREB5 CRIM1 CRIP2 CSGALNACT1 CSRNP1 CSRP1 CSRP2 CTNNAL1 CTSC CTSK CUTC CYP4B1 CYTH1 CYYR1 DACH1 DBN1 DCLK1 DCN DDR2 DGKH DIPK2B DKK1 DNAJC18 DNER DNM3 DOC2B DOCK4 DOCK9 DUSP23 DUSP5 EBF2 ECSCR EFEMP1 EFHD1 EFNA1 EFNB2 EGFL7 EHBP1L1 EHD4 ELK3 ELMO1 EMCN EMILIN2 EML4 EMP1 ENG ENPP2 ENTPD1 EPAS1 EPB41L4A EPHA4 EPHB4 ERF ERG ESAM ETS1 ETS2 ETV6 EVA1C EVL EXOC6 F10 F8 FAIM2 FAM171A1 FAM241A FAR2 FBLN2 FBN1 FCHSD2 FEZ1 FGD5 FGF7 FLI1 FLNB FLT1 FNBP1L FNIP2 FOXC1 FRMD3 FRMD4B FRY FRYL FSTL1 FTL FXYD5 FZD6 GALNT17 GALNT18 GARRE1 GAS1 GAS7 GASK1A GATA2 GBP4 GCH1 GFOD1 GFPT2 GIMAP4 GIMAP6 GIMAP7 GIPC2 GLIPR2 GMDS GMFG GNA14 GPM6A GPNMB GPX3 GRAMD1A GRB10 GSE1 GSN GSTM5 HBEGF HDGFL3 HEG1 HES1 HIF1A HIGD1A HIP1 HIPK3 HIVEP2 HLA-DMA HLA-DPA1 HLA-DPB1 HLA-DQA1 HLA-DQB1 HLA-DRA HLA-DRB1 HLA-F HPCAL1 HS3ST2 HSPA2 HSPG2 HTRA3 HYAL2 ICA1 ICAM1 ICAM2 ID1 IER3 IFI27 IGFBP6 IGSF10 IKBKB IL18 IL3RA IL4R IMPA2 INPP1 INPP4B IQCJ-SCHIP1 IRF1 ITGA6 ITGA8 ITGA9 ITGB4 ITGBL1 ITPKC ITPR2 ITPRID2 ITPRIP IVNS1ABP JAM2 JCAD KALRN KANK3 KBTBD2 KCNN3 KCTD12 KDR KLF10 KLF11 KLF7 KLHL2 KLHL5 KRT13 LAMA5 LDB2 LDLR LDLRAD3 LDLRAD4 LIFR LIMCH1 LIMS2 LMBR1 LMO2 LOXL2 LPAR6 LPCAT4 LRCH1 LRMDA LRP5 LRRC1 LRRC2 LRRC32 LRRFIP1 LRRN4CL LTBP2 LUZP1 MAGI1 MAML3 MAP3K11 MASP1 MCAM MCF2L MCTP1 MECOM MEDAG MEF2A MEF2C MET MFAP2 MFAP5 MFHAS1 MGAT4A MGST1 MGST2 MIDN MMP14 MMP2 MMRN1 MMRN2 MPDZ MPZL2 MRTFB MSN MSRA MSRB3 MYCT1 MYH11 MYH9 MYL9 MYLK MYO10 MYO1D MYRIP NALF1 NBEA NDRG1 NECTIN2 NEDD4L NEDD9 NEURL1B NFATC1 NFATC2 NGF NHERF2 NLK NOSTRIN NOTCH1 NOX4 NPDC1 NQO1 NR2F2 NRARP NRN1 NRP1 NRP2 NTM NTN1 NUAK1 NXN ODC1 OGN OLFM1 OLFML1 OMD OSBPL10 OTUD4 PALM2AKAP2 PALMD PAMR1 PCDH17 PCED1B PCK2 PCOLCE2 PDE10A PDE2A PDE7B PDGFRL PDLIM3 PDLIM5 PDZD2 PEAK1 PECAM1 PELI1 PGD PGM5 PHACTR2 PHGDH PI16 PICALM PIEZO1 PIEZO2 PIK3C2A PIK3R3 PILRA PIM3 PITPNC1 PKP4 PLA2G2A PLAC9 PLAT PLCB4 PLCXD3 PLEC PLEKHG1 PLEKHO2 PLVAP PLXNA2 PLXND1 PML PNP PODXL POSTN PPFIBP1 PPP1R13B PPP2R5A PRELP PREX2 PRKCH PRKD2 PRRX2 PRXL2A PTGES PTPN14 PTPRB PTPRE PTPRM RAB27A RAI14 RALGAPA2 RALGDS RAMP3 RAPGEF2 RAPGEF4 RAPGEF5 RAPH1 RARRES1 RASA4 RASAL2 RASIP1 RASSF4 RDH10 RFX2 RGMA RGS22 RHOJ RHOU RIGI RIPOR1 RNASE1 RND1 RNF138 RPGR RYBP RYR3 S100A4 S1PR1 S1PR2 SCARA5 SDK1 SEC14L1 SELE SELP SEMA3C SEMA6A SEPTIN6 SERPINB9 SERPINE1 SFRP2 SGCG SGK1 SH3RF3 SHANK3 SHB SHE SHROOM4 SIK3 SLC16A3 SLC25A25 SLC2A3 SLC8A1 SLCO2A1 SLPI SMAD1 SMAD7 SMAD9 SMIM14 SNCG SNRK SNTG2 SNX25 SOCS3 SORBS1 SORBS2 SOX18 SOX7 SPIRE1 SPNS2 SPON2 SPRY1 SPTLC2 SRGN SSH1 ST3GAL5 ST6GAL1 ST6GALNAC3 STOX2 SULF2 SWAP70 SYNE2 SYNGR2 SYNPO TACR1 TAMALIN TANC1 TANC2 TBC1D1 TCN2 TEK TES TGM2 THBD THBS2 THSD7A THY1 TIAM1 TIE1 TINAGL1 TJP1 TLL1 TM4SF1 TMEM204 TMEM255B TMEM37 TMEM87B TMEM88 TMTC2 TNFAIP1 TNFRSF10B TNFRSF10D TNXB TPD52L1 TPST2 TRIB1 TSC22D1 TSC22D2 TSPAN14 TSPAN7 TSPAN9 UAP1 UCHL1 UGCG UPP1 VCAM1 VEGFD VIT VOPP1 VPS13A VWA1 VWF WARS1 WWTR1 XPNPEP2 YES1 ZNF385B ZNF385D ZNFX1 ZNRF1
